Gene lists read by software from the paper's tables and supplementary files (Rummagene). Names were converted to human gene symbols, whatever the organism studied; row order is not kept.

Genes (5): FCRL5 GPRC5D SDC1 SLAMF7 TNFRSF17
Column: v1.xml-Table_1-Gene

Paper: PMC13693796
